Source: Rummagene, which extracts columns of genes from supplementary tables. Genes are given as human symbols even where the study used another organism, and not in the table's order.

Genes (10): ATP5PF, F10, F11, F12, F2, F3, F5, F7, F8, F9
Column: mmc1.docx-1-Formulation_number
Caption: Supplementary data 1

Paper: PMC6488851
